Source: Rummagene, which extracts columns of genes from supplementary tables. Genes are given as human symbols even where the study used another organism, and not in the table's order.

Genes (12): ATP1B1, CD55, CXADR, GPC1, LSR, MARCKSL1, MUC1, NHERF1, PPP1R16A, RHOD, SHROOM3, SYTL2
Column: ijms-26-04714.nxml-Table_1-Protein

Paper: PMC12111556
